Paper: PMC8869920
Gene lists read by software from the paper's tables and supplementary files (Rummagene). Names were converted to human gene symbols, whatever the organism studied; row order is not kept.

Column: brainsci-12-00162.nxml--Gene
Caption: 3-phosphate dehydrogenase (GAPDH) mRNA levels as an internal control. Primer sequences are listed in **Table 1**  Primer sequences for quantitative RT-PCRTNF-αIL-6iNOSALX/FPR2BLT1BLT2ChemR23GAPDH
Genes (5): GAPDH, LTB4R, IL6, CMKLR1, LTB4R2
